Paper: PMC8100445
Source: Rummagene, which extracts columns of genes from supplementary tables. Genes are given as human symbols even where the study used another organism, and not in the table's order.

Column: Data_Sheet_1.docx-3-Sample
Caption: 67% remained after filtration, and 12,910,472 16S reads, of which 68% remained after filtration (**Supplementary Tables 3**)  Click here for additional data file
Genes (14): RPS26, RPS24, RPS28, RPS23, RPS21, HTR1E, RPS20, RPS29, RPS17, FAU, RPS27, RPS19, RPS18, RPS25
